Paper: PMC9664906 (part 3 of 3)
Gene lists read by software from the paper's tables and supplementary files (Rummagene). Names were converted to human gene symbols, whatever the organism studied; row order is not kept.

Column: NIHMS1844634-supplement-Table_S7.xlsx-Tab_S7-Table_S7_List_of_markers_log2FC_0_5_distinguishing_group_2_from_group_0_and_3_rabbit_SVF_cells
Caption: brown adipocyte progenitors, FSTL1 included, reduced their expression as rabbits grew older (Figure 4A; **Table S7**)
Genes (96): ADAMTS16, AKAP12, ALG13, BGN, BICC1, BTG2, CADM3, CCDC93, CCL2, CD44, CGREF1, CILP, COL12A1, COL1A2, COL2A1, COL3A1, CRABP1, CSPG4, CSRP2, CTSH, CTSK, DLK1, DNAH1, EFNB1, EMP1, ERLEC1, FBLN5, FBN1, FOS, FSTL1, GADL1, GAS7, GLUL, GPC3, GPRC5A, HK3, HS3ST3B1, HSPA8, HTRA1, IER3, IGF2R, IGFBP5, ITGBL1, ITM2A, KAZALD1, KDM6B, LGALS3, LPL, MBD1, MEST, MET, MGP, MGRN1, MMP2, MT-ATP8, MT-CO2, MT-CO3, MT-CYB, MYADM, NFKBIA, NFKBIZ, NHSL2, NR1D1, NR4A1, NRK, OGN, OLFML2A, OSCAR, PAMR1, PCOLCE2, PDGFRL, PDLIM4, PEG3, PODN, POSTN, PRSS53, PTN, RPL32, S100A4, SERPINE1, SRPX, SULF1, SULF2, TDRD1, THBS1, TMPRSS4, TNFAIP6, TNFRSF12A, TNNT2, TPST1, TUBB2A, UGDH, VCAN, WNT2B, ZFP36, ZMYND15

Column: NIHMS1844634-supplement-Table_S7.xlsx-Tab_S7-Unnamed_1
Caption: brown adipocyte progenitors, FSTL1 included, reduced their expression as rabbits grew older (Figure 4A; **Table S7**)
Genes (125): ACTB, ADAMTS16, AKAP12, ALG13, BGN, BICC1, BTG2, C1orf167, CADM3, CCDC93, CCL2, CCZ1, CD44, CD55, CGREF1, CILP, COL12A1, COL1A2, COL2A1, COL3A1, COX6C, CPE, CRABP1, CSPG4, CSRP2, CTSH, CTSK, CXCL2, DLK1, DNAH1, EFNB1, EIF4A1, EMP1, ERLEC1, FBLN5, FBN1, FOS, FSTL1, FTH1, GADL1, GAS7, GLUL, GPC3, GPRC5A, GSTM3, HK3, HNRNPA1, HNRNPA3, HS3ST3B1, HSP90AB1, HSPA8, HTRA1, IER2, IER3, IGF2R, IGFBP5, ITGBL1, ITM2A, KAZALD1, KCNC3, KDM6B, LGALS3, LPL, MBD1, MEST, MET, MGP, MGRN1, MMP2, MT-ATP8, MT-CO2, MT-CO3, MT-CYB, MT1A, MT2A, MYADM, NFKBIA, NFKBIZ, NHSL2, NID1, NPM1, NR1D1, NR4A1, NRK, OGN, OLFML2A, OSCAR, PAMR1, PCOLCE2, PDGFRL, PDLIM4, PEG3, PLPP3, PODN, POSTN, PRSS53, PTN, RBM3, RHOC, RPL17, RPL28, RPL31, RPL32, RPL34, RPLP2, RPS17, RPS4X, S100A4, SERPINE1, SRPX, SULF1, SULF2, TDRD1, THBS1, TMPRSS4, TNFAIP6, TNFRSF12A, TNNT2, TPST1, TUBB2A, UGDH, VCAN, WNT2B, ZFP36, ZMYND15
